Paper: PMC10131083
Source: Rummagene, which extracts columns of genes from supplementary tables. Genes are given as human symbols even where the study used another organism, and not in the table's order.

Column: Table1.XLSX-Sheet1-Unnamed_1
Caption: Click here for additional data file
Genes (33): ADAR ADARB1 ADARB2 CBLL1 CLP1 CPSF1 CPSF2 CPSF3 CPSF4 CPSF6 CPSF7 CSTF1 CSTF2 CSTF3 FIP1L1 METTL14 METTL16 METTL3 METTL4 NUDT21 PABPN1 PCF11 PCIF1 RBM15 RBM15B TRMT10C TRMT6 TRMT61A TRMT61B VIRMA WDR33 WTAP ZC3H13

Column: Table1.XLSX-Sheet9-Table_S9_RNA_phenotype-associated_DEGs_with_prognostic_significance_between_Cluster_1_and_Cluster_2_through_univariate_Cox_regression_analysis
Caption: Click here for additional data file
Genes (116): AASDHPPT ANKS3 ARHGEF25 BCAS3 BPIFA3 C6orf89 CD22 CD320 CFAP43 CFD CHAMP1 CHMP7 CHP1 COPB1 CORO1C CPN2 CRELD1 CRY2 CRYGN CYP17A1 DAZAP1 DKK2 DYNC2I1 FAM171A1 FAM171A2 FAT1 FBXL15 FBXO5 FGF11 FOXG1 FZD10 GAS1 GCN1 GDF3 GDPD5 GLCCI1 GP9 GTF2E1 H2BC12 HERC2 HOMER1 HOXA5 IFNLR1 KIF3C KLF3 KRT83 LACTB LATS2 LHX9 LMX1B LPO LRP1B LRRC55 LRRC57 LRRC8D LSAMP MAGEB3 MAPK7 METAP1 MRPL23 MRPL36 NAPA NEURL1 NFIA NIBAN2 NME3 NPDC1 NRBP1 NRSN1 OMA1 PARD3 PCDHB11 PLCD4 PRSS55 QPRT RAD9A RAD9B RCAN2 RHBDD1 RICTOR RIPK2 ROMO1 RTL3 SAMD12 SATB1 SCAF4 SCGB3A1 SEPHS1 SLC23A1 SLC27A3 SLC39A3 SLC45A2 SLC4A5 SLC75A1 SMARCAL1 SMC1A SNRPC SP100 SP8 SPPL2A STK16 TBC1D23 TCP11L2 TIMM21 TMCC2 TMEM54 TRMO TST VSTM2A YBX2 ZBTB21 ZNF121 ZNF19 ZNF221 ZNF320 ZNF706

Column: Table1.XLSX-Sheet10-Table_S10_LASSO_Cox_analysis_to_determine_key_RNA_phenotype-associated_and_prognosis-related_DEGs_used_for_the_establishemtn_of_the_RMS_model
Caption: Click here for additional data file
Genes (14): AASDHPPT CHMP7 CRELD1 FOXG1 GDF3 GDPD5 IFNLR1 LRRC8D PCDHB11 RICTOR ROMO1 SEPHS1 SMC1A TIMM21

Column: Table1.XLSX-Sheet14-Unnamed_1
Caption: Click here for additional data file
Genes (66): AKT1 ALK AR ARFGAP1 ATM AURKA BMX BRAF BRD2 BRD4 BRSK2 BTK CAMK2B CDK1 CDK2 CDK7 CDK9 CHEK1 CHUK CRBN CSF1R DDR1 DOT1L EGFR EGLN1 EPHB4 ERBB2 ESR1 GSK3A HDAC1 IGF1R IKBKB JAK1 KIT L3MBTL3 LCK MAP2K1 MAP2K5 MAP3K8 MAPK1 MAPK3 MAPK7 MAPK8 MAPK9 MDM4 MTOR PAK1 PARP1 PDGFRB PIK3CG PIKFYVE PLK3 PPARG PPM1D PRRT2 PTK2 RIPK1 ROCK1 RPS6KB1 SMO SRC STK10 TGFBR1 TOP1 TOP2A XIAP
